Paper: PMC9441495
Gene lists read by software from the paper's tables and supplementary files (Rummagene). Names were converted to human gene symbols, whatever the organism studied; row order is not kept.

Column: DataSheet1.docx-2-Gene
Caption: Click here for additional data file
Genes (99): ABCA4, ABCA5, ABCC2, ABCC6, ABCG5, AIRE, AKR1C2, ALMS1, AMPD1, ASPM, ATP2B2, BCHE, C9, CD36, CEP152, CEP290, CFAP43, CFTR, CHRNA1, COCH, COL6A3, CYP24A1, CYP4V2, DMGDH, DNAH1, DNAH5, DNAH9, DPYD, DUOX2, DUOXA2, DYSF, EPO, EYS, F11, FCSK, FMO3, FSIP2, GAA, GALC, GJB2, GNE, GPAA1, GPNMB, GUF1, HBB, HPGD, IDH3A, IL36RN, LAMA2, LOXHD1, LRP1, LRPPRC, LZTR1, MAT1A, MCPH1, MMACHC, MPZL2, MYO15A, MYO3A, MYO7A, MYORG, NEB, NME8, NR0B2, OCA2, OTOA, OTOGL, PAH, PKHD1, PMFBP1, PNKP, PRSS12, ROM1, RP1L1, SBDS, SCN9A, SERPINB7, SLC12A3, SLC22A5, SLC25A13, SLC26A4, SLC36A2, SLC45A2, SPATA7, SPINK1, SPINK5, SUGCT, TG, TMPRSS15, TNFRSF13B, TRIOBP, TSPYL1, TUB, TYR, UGT1A1, UNC13D, USH2A, USP45, VPS13B

Column: DataSheet1.docx-3-Gene
Caption: Click here for additional data file
Genes (44): ADGRG2, AIFM1, ANOS1, ATP11C, CACNA1F, CDKL5, CLCN4, DKC1, DMD, F8, FLNA, G6PD, HSD17B10, HUWE1, IDS, IGSF1, IKBKG, IQSEC2, KDM5C, L1CAM, MAOA, MBTPS2, MECP2, MID2, MTM1, NHS, NR0B1, OCRL, OFD1, PDHA1, PGK1, PHEX, PHKA1, POU3F4, SERPINA7, SHROOM4, SLC16A2, STS, SYP, TEX11, TMLHE, UBQLN2, WAS, WDR45

Column: DataSheet1.docx-5-Gene
Caption: Click here for additional data file
Genes (86): ABCC2, ABCG5, ALMS1, ALPK3, ASPM, ATAD3A, BBS10, CCDC88C, CD36, CEP290, CFTR, CLPB, CNTNAP1, CPAP, CUL7, CYB5R3, DDHD1, DOCK6, DOCK7, DUOX2, DYNC2H1, ERCC6, EVC2, FLG, FREM2, G6PC1, G6PD, GAA, GALC, GCDH, GGCX, GJB2, GLB1, GTPBP2, HBB, IARS1, IL36RN, ITGB4, ITGB6, KDM5C, KIAA0753, LAMA3, MARS2, MCCC2, MKS1, MMACHC, NAGLU, NME8, OCA2, OFD1, OPLAH, ORAI1, OTOF, OTOGL, PAH, PCCB, PGM1, PHKA1, PKHD1, PMFBP1, PTPRQ, RAG1, RECQL4, RNF168, SCN9A, SERPINB7, SLC22A5, SLC25A13, SLC25A20, SLC26A4, SMN1, SNAP29, SPINK5, STRC, SZT2, TRMU, TSEN54, TTC21B, UBE3B, USH2A, UVSSA, VPS13D, VWA3B, WDR35, WDR81, ZFYVE26

Column: DataSheet1.docx-6-At-risk_gene
Caption: Click here for additional data file
Genes (77): ABCC2, ABCG5, ALMS1, ALPK3, ASPM, BBS10, CCDC88C, CD36, CEP290, CFTR, CLPB, CNTNAP1, CUL7, CYB5R3, DDHD1, DOCK6, DOCK7, DUOX2, DYNC2H1, ERCC6, EVC2, FLG, FREM2, G6PC1, GAA, GALC, GCDH, GGCX, GJB2, GLB1, GTPBP2, HBB, IARS1, IL36RN, ITGB4, ITGB6, KDM5C, KIAA0753, LAMA3, MARS2, MCCC2, MKS1, MMACHC, NAGLU, NME8, OCA2, OPLAH, ORAI1, OTOF, OTOGL, PAH, PCCB, PGM1, PKHD1, PMFBP1, PTPRQ, RAG1, RECQL4, RNF168, SCN9A, SERPINB7, SLC22A5, SLC25A20, SLC26A4, SMN1, SNAP29, SPINK5, SZT2, TRMU, TSEN54, TTC21B, UBE3B, USH2A, UVSSA, WDR35, WDR81, ZFYVE26
